Paper: PMC10835192
Gene lists read by software from the paper's tables and supplementary files (Rummagene). Names were converted to human gene symbols, whatever the organism studied; row order is not kept.

Column: CTM2-14-e1543-s001.docx-2-Gene_Symbol
Genes (29): CATIP, SMARCA2, EPHB4, SMARCA4, PSEN1, BCL7C, BCL7A, EPHB6, NFE2L1, SPOPL, EPHA6, SS18, PSEN2, EPHA3, EPHB1, CXXC4, EPHB3, EPHA8, PTPN13, EPHA1, EPHA5, SPOP, EPHA2, SMARCC2, EPHA10, EPHB2, SMARCD1, EPHA4, EPHA7

Column: CTM2-14-e1543-s001.docx-3-Gene_Symbol
Genes (98): SSRP1, KDM5C, STRN4, DHX16, OTULIN, TARDBP, SRSF2, PGS1, NSUN2, UBTF, NDUFS6, ZC3H18, TARS1, CLPTM1L, SKP2, HCFC1, ANKLE2, LEMD2, SMG5, TENT4A, ILF3, HNRNPUL2, BRIX1, MRPL36, MDC1, PANK4, CDK11B, SLC4A1AP, TRIP13, PDCD6, STX6, EMC1, CEP72, HNRNPM, SFPQ, DHX38, DDX55, HNRNPDL, SRSF4, DROSHA, TRMU, ISY1, HNRNPR, NIPBL, HNRNPH3, ZDHHC11, CSNK1E, SFSWAP, SNRNP200, DDX39B, C5orf34, SMARCD1, MARCHF6, DNAJC21, ATPSCKMT, MED10, MTA2, RAI14, CCT5, SART3, GCN1, FOXK1, ERCC3, CHTOP, RAD1, PAIP1, EXOSC10, NRF1, ICE1, ATXN7L3, WDR70, ZNF622, NAA40, CCDC127, NUP155, HNRNPD, U2AF2, SLC7A6OS, SUPT7L, E2F4, ZNF783, ZBTB35, RIMOC1, DDX23, MBD1, SAFB, KHDRBS1, DDX51, WRAP73, EXOC3, EP400, DGCR8, HNRNPA2B1, DUSP12, EWSR1, PRKDC, DHX9, KLHL17
